Gene lists read by software from the paper's tables and supplementary files (Rummagene). Names were converted to human gene symbols, whatever the organism studied; row order is not kept.

Genes (110): CXCL8, CXCL2, TGM2, CCL2, TNF, TGFB1, IL10, IL2, IL1B, IL27, IL12B, IFNL1, GZMA, IFNG, CD163, CCL23, IL7, IL19, PDCD1, STAT6, MX1, IL4, RPL4, IL13, IL22, CSF3R, PECAM1, CX3CL1, CXCL13, B2M, CSF1R, RARRES2, GZMH, CXCL6, CCL19, IL5, FOXP3, CD80, RORC, CCL4, CXCL3, GNLY, CCL3, IL23A, CCL11, IL17A, CXCL11, IL17B, PDCD1LG2, CCL26, IRF1, CCL27, CXCL5, CCL5, NCR1, OAS1, CTLA4, PRF1, CCL28, STAT4, IL3, IFNL3, CCL24, IL20, IFNA2, ACTB, CCL7, IL6, IL12A, CD274, CXCL16, CXCL9, CCL22, CXCL1, CSF1, GAPDH, CCL15, GZMB, CCL8, GATA3, STAT1, CCL14, CCL1, CCL17, IDO1, CD86, IL9, CCL20, IFNL2, CXCL10, IL24, RPLP0, STAT3, CCL13, CCL16, CCL18, CD8A, CXCL12, IL1A, IL18, ARG1, CXCR1, CCL25, KLRD1, IL15, IL21, IL34, ISYNA1, CLEC4C, CCL21
Column: Table_2.xlsx-SupplTable_S2-Gene_Name
Caption: Click here for additional data file

Paper: PMC8253056
